Gene lists read by software from the paper's tables and supplementary files (Rummagene). Names were converted to human gene symbols, whatever the organism studied; row order is not kept.

Genes (17): CYP2C8, CHST11, MEX3C, SPP1, CROT, IGFBP7, PPARG, VEGFA, ABCC4, COL1A1, SFRP5, MARCHF1, ALDH1A2, SV2C, FDPS, RBMS3, CYP19A1
Column: main.nxml--Gene
Caption: its low minor-allele frequency. Thus, 22 SNPs were selected for the genetic association study (**Table 2**)  Genetic association results of 22 selected SNPs (basic crude model)FDPSPPARGRBMS3OPNIGFBP7MARCH1SV2CVEGFABP1CROTSFRP5CYP2C8CHST11ABCC4CYP19A1ALDH1A2COL1A1GRCh37MEX3C

Paper: PMC9792722
